Paper: PMC4282344
Gene lists read by software from the paper's tables and supplementary files (Rummagene). Names were converted to human gene symbols, whatever the organism studied; row order is not kept.

Column: nan0040-0097.nxml--Gene
Caption: comes reward; a recent meta-analysis by the International Genomics of Alzheimer's Project (IGAP) reported **1**  Population attributable fraction (PAF) calculations for alleles associated with Alzheimer's diseaseABCA7BIN1CD2APCLUCR1EPHA1MS4A6APICALMAPOE4TREM2CASS4CELF1FERMT2HLAINPP5DMEF2CNME8PTK2BSLC24A4SORL1ZCWPW1
Genes (19): TREM2 CASS4 INPP5D NME8 CD2AP SORL1 MS4A6A EPHA1 CR1 PTK2B MEF2C ZCWPW1 PICALM FERMT2 BIN1 SLC24A4 CLU CELF1 ABCA7
